Paper: PMC7923655
Gene lists read by software from the paper's tables and supplementary files (Rummagene). Names were converted to human gene symbols, whatever the organism studied; row order is not kept.

Column: 12935_2021_1839_MOESM10_ESM.xlsx-Sheet_1-geneId
Caption: genes were classified into 4 parts, including 24 up-regulated genes that were significantly hyper-methylated (**10**)  Additional file 10. Table S10. The distribution of genes with significant changes in both m6A modification and mRNA levels
Genes (299): ABRAXAS2, ADCY3, ADGRL1, ALOX12B, ANAPC2, ANK1, ANKRD36B, ANKRD44, AQP9, AREL1, ARHGAP12, ARHGAP31, ARHGAP6, ARHGEF33, ARMC7, ARSD, ARSL, ASB14, ATAD3B, ATMIN, ATP13A3, ATP6V1E2, BACE2, BCHE, BCL9L, BDKRB2, BNIP3, BPTF, C10orf143, C11orf58, CABLES2, CABP1, CACNA1A, CADM3, CBFA2T3, CCDC116, CCDC141, CCDC85B, CD180, CDC42BPA, CDC42BPB, CDC42EP2, CDHR2, CENPQ, CEP164, CEP43, CEP63, CHD3, CHERP, CHRNA7, CIAO3, CIMAP1C, CLUH, CNNM3, CNOT4, CNP, CNTRL, CPNE8, CPSF4, CTNND1, CUX2, CYB5D1, CYTH4, DDX3X, DENND5B, DHX38, DIPK2A, DNAJC18, DOC2B, DOCK4, DOCK7, EGR3, EIF2AK3, EIF2B1, ELFN2, EMC10, EMSY, EPC1, ERICH2, EXOC2, FAM120C, FAM149B1, FAM156A, FAM174B, FANCM, FARS2, FCN1, FDXACB1, FEM1A, FGF13, FKBP3, FLAD1, FMN1, FOXD4L4, FOXJ3, FOXK2, FOXL1, FOXN3, FZR1, GAGE10, GCNT3, GLI2, GLYR1, GPD1, HAGHL, HEATR9, HECTD4, HERPUD2, HLCS, HNRNPA0, HNRNPA3, HSPB9, IFT140, IGFN1, IQCE, IST1, ITPRID2, KCNC4, KCNJ5, KDM6A, KIAA1549L, KIAA1614, KNDC1, L3MBTL1, LAIR1, LARGE1, LCA5L, LIAS, LILRA1, LIPE, LOC102724200, LOC102724560, LRCH4, LRRC36, LRRK1, LUZP1, MAP3K10, MAP6, MED15, MED26, MEST, MGAM, MORC4, MRPL28, MTCL3, MTRF1, MVK, MYH2, MZF1, NECAP1, NEIL1, NLRC5, NPLOC4, NPRL3, OPA3, OPRD1, OR8G3, OSGIN2, PABPN1, PANK1, PCDHA10, PCDHGA2, PCMTD2, PDPK1, PENK, PEX12, PGAM5, PHACTR4, PHF12, PHLDA1, PIEZO1, PIGP, PIP5K1C, PKIG, PLCB1, PLCXD3, PMPCA, PMS2, PNKP, POM121C, POU3F3, PPHLN1, PPP2R5C, PRMT2IP, PRUNE1, PTGDR2, PTGES2, PTS, PURG, PUS1, PVR, QTMAN, RAB8A, RASGRP3, RBM33, RGPD1, RGPD5, RHOBTB1, RIMS1, RNF126, RNF213, RRAGC, RSF1, SAP25, SCRN1, SEC11A, SEC61A2, SKIC8, SLC13A4, SLC24A1, SLC25A24, SLC25A42, SLC29A4, SLC35A4, SLC35H1, SLC38A12, SLC6A2, SLC7A6OS, SLC9A1, SLC9A8, SLCO4A1, SLFN12L, SLITRK2, SLX4, SMAP1, SORBS1, SP2, SPATA9, SPEN, SPINK13, SPIRE2, SRSF5, STAU2, SUDS3, TAOK3, TBC1D10B, TBCB, TBCD, TCAF1, TCP11, TFAP2A, TGFBRAP1, THUMPD3, TM9SF3, TMC2, TMEM150A, TMEM200C, TMEM204, TMEM81, TMPRSS4, TNFSF18, TP53, TP53TG3D, TPST2, TRIM25, TRIM56, TRIM66, TSLIG3B, TSPAN14, TSPEAR, TSSK6, TTN, UBAP2L, UBL3, UNC13B, USP44, VAC14, VAMP3, WARS2, WIPF2, WNK4, WRAP73, XCR1, ZBED5, ZBTB25, ZBTB9, ZDHHC11, ZFP36L1, ZFPM1, ZNF136, ZNF142, ZNF155, ZNF180, ZNF2, ZNF230, ZNF282, ZNF341, ZNF423, ZNF444, ZNF543, ZNF555, ZNF589, ZNF592, ZNF667, ZNF717, ZNF846, ZNF883, ZNF891, ZSCAN30

Column: 12935_2021_1839_MOESM9_ESM.xlsx-Sheet_1-Unnamed_0
Caption: differentially expressed genes between IMPA and control is shown in Fig. 4b (Additional file **9**)  Additional file 9. Table S9. The differentially expressed genes in IMPA and normal control tissues
Genes (2422): A1BG, A2ML1, AADAT, AARD, ABCA10, ABCA12, ABCA13, ABCA4, ABCA8, ABCA9, ABCB6, ABCC11, ABCC12, ABCC4, ABCC5, ABCC6, ABCD2, ABRACL, ACACA, ACACB, ACADL, ACADS, ACAN, ACBD7, ACKR4, ACOT7, ACOT9, ACP3, ACP5, ACRBP, ACSL3, ACSL6, ACSM1, ACSS3, ACTL8, ACVR1, ACVR1C, ADAM10, ADAM12, ADAMTS10, ADAMTS12, ADAMTS14, ADAMTS16, ADAMTS2, ADAMTS6, ADAMTS7, ADAMTSL5, ADARB2, ADCK5, ADCY2, ADCY3, ADGRA1, ADGRA2, ADGRB1, ADGRB2, ADGRF4, ADGRF5, ADGRG2, ADGRV1, ADH1B, ADH1C, ADHFE1, ADIPOQ, ADIRF, ADORA2B, ADORA3, ADRA1A, ADRB1, ADSS2, AEBP1, AEN, AFAP1L1, AGFG2, AGMAT, AGO2, AGPAT5, AGT, AHNAK2, AHRR, AJUBA, AKR1B15, AKR1D1, AKT3, ALDH1L1, ALDH2, ALDH4A1, ALOX15B, ALPL, ALX4, AMACR, AMH, AMPD1, AMPD2, AMY1A, AMY1B, AMY1C, AMY2A, AMY2B, ANGPT2, ANGPTL1, ANKLE1, ANKRD13B, ANKRD22, ANKRD30A, ANKRD30B, ANKRD33B, ANKRD37, ANKRD50, ANKS1B, ANKS6, ANLN, ANO1, ANO4, ANO5, ANPEP, ANTXR1, ANXA4, ANXA8L1, AOX1, AP1S3, APBA2, APBB2, APEX2, APLN, APOC2, APOE, APP, AQP5, AQP7, AR, ARAP3, ARHGAP28, ARHGAP39, ARHGAP40, ARHGEF2, ARHGEF37, ARHGEF9, ARL10, ARL9, ARMC3, ARPC1B, ARSB, ARSI, ART3, ARTN, ASAP1, ASB13, ASB4, ASB5, ASCL3, ASF1B, ASIC4, ASPM, ASPN, ASTN1, ATAD2, ATAD5, ATF3, ATG9B, ATIC, ATP13A4, ATP1A2, ATP2A3, ATP2B1, ATP2B2, ATP6AP2, ATP6V0A4, ATP6V0D2, ATP6V1B1, ATP6V1C1, ATP6V1C2, ATP8B2, ATRNL1, ATXN7L2, AUNIP, AURKA, AURKB, AVPR1A, AZGP1, AZIN2, B3GALT5, B3GAT2, B4GALNT1, B4GALNT2, B4GALNT3, B4GALNT4, BAALC, BAIAP2L2, BAMBI, BARD1, BARX1, BARX2, BAX, BBOX1, BCAP29, BCAT1, BCL6B, BEND3, BEND6, BFSP1, BGLAP, BGN, BHLHA15, BHMT2, BIRC5, BIRC7, BLM, BMI1, BMP1, BMP2, BMP2K, BMP5, BMP7, BMP8A, BMP8B, BNC1, BOC, BOP1, BPI, BPIFA1, BPIFA2, BPIFB1, BPIFB2, BPIFB3, BRI3BP, BRINP1, BRINP3, BRIP1, BRSK1, BRWD1, BSND, BSPRY, BTBD19, BUB1, BUB1B, BYSL, BZW1, BZW2, C10orf90, C14orf180, C16orf54, C16orf96, C17orf107, C18orf54, C19orf38, C1QL1, C1QL2, C1QL4, C1QTNF3, C1QTNF5, C1QTNF6, C1orf115, C1orf198, C1orf21, C1orf210, C1orf216, C1orf74, C21orf58, C2CD4B, C2orf66, C2orf72, C4BPB, C4orf46, C4orf54, C5, C5AR2, C5orf46, C6, C6orf141, C7, CA3, CA4, CA6, CA9, CABP7, CACNA1B, CACNA1C, CACNA1E, CACNA1G, CACNA2D2, CACNA2D3, CACNB1, CACNB3, CACNG4, CAD, CADPS2, CALD1, CALHM2, CALML3, CAMSAP2, CAND1, CAPG, CAPN13, CAPN9, CAPS, CASP14, CASQ1, CATSPERQ, CATSPERT, CAVIN2, CBFA2T3, CBX1, CBX2, CBX8, CCDC102B, CCDC136, CCDC144A, CCDC150, CCDC152, CCDC160, CCDC169, CCDC184, CCDC3, CCDC33, CCDC34, CCDC74A, CCDC74B, CCDC8, CCDC88B, CCL19, CCL22, CCL28, CCN3, CCN4, CCN6, CCNA2, CCNB1, CCNB2, CCND1, CCNF, CCNI2, CCR1, CCRL2, CCT2, CCT3, CD109, CD19, CD1A, CD207, CD248, CD276, CD44, CD5, CD6, CD68, CD69, CD79A, CD84, CD99, CDC20, CDC25B, CDC25C, CDC42BPA, CDC42EP3, CDC45, CDC6, CDC7, CDCA2, CDCA4, CDCA5, CDCA7, CDCA8, CDH11, CDH13, CDH15, CDH17, CDH2, CDHR1, CDHR2, CDHR3, CDK1, CDK19, CDK5R1, CDK6, CDKL5, CDKN2A, CDKN3, CDON, CDR2L, CECR2, CELF5, CELSR3, CEMIP, CENPA, CENPE, CENPF, CENPI, CENPL, CENPO, CENPU, CEP15, CEP41, CEP55, CEP85, CERCAM, CERS1, CERS2, CERS6, CFAP263, CFAP418, CFAP73, CFAP74, CFAP92, CFD, CFTR, CGB7, CGNL1, CHAF1B, CHD1L, CHGB, CHI3L1, CHI3L2, CHIC2, CHL1, CHML, CHN1, CHRM3, CHRNA5, CHST11, CHST3, CHST9, CHURC1-FNTB, CIBAR1, CIDEA, CIDEC, CILP2, CIP2A, CIT, CKAP2, CKAP2L, CKB, CKMT1A, CKMT2, CKS1B, CKS2, CLCA2, CLCNKA, CLCNKB, CLDN10, CLDN15, CLDN18, CLEC11A, CLEC4A, CLEC5A, CLIC3, CLIC4, CLIC6, CLSPN, CMKLR1, CMKLR2, CMTM3, CNGB1, CNIH3, CNOT2, CNPY4, CNST, CNTN5, CNTNAP1, CNTNAP2, COA7, COBL, COL10A1, COL11A1, COL11A2, COL12A1, COL13A1, COL16A1, COL18A1, COL1A1, COL1A2, COL26A1, COL27A1, COL28A1, COL2A1, COL3A1, COL4A1, COL4A2, COL4A4, COL5A1, COL5A2, COL5A3, COL6A1, COL6A2, COL6A3, COL6A6, COL7A1, COL8A1, COL8A2, COL9A2, COLEC12, COLGALT1, COMP, CORIN, CORO6, COTL1, COXFA4L2, CPA4, CPAMD8, CPAP, CPE, CPEB3, CPLX3, CPM, CPNE7, CPNE8, CPSF6, CPT1C, CPXM1, CRABP1, CRABP2, CRACR2A, CRACR2B, CREB5, CREG2, CRHR1, CRISP2, CRISP3, CRISPLD1, CRLF1, CROT, CRTAC1, CRYBG2, CSAG1, CSAG2, CSAG3, CSE1L, CSF3, CSGALNACT2, CSMD1, CSMD2, CSN1S1, CSN3, CSPG4, CSPG5, CSPP1, CSRNP1, CSRNP2, CST1, CST2, CST4, CST5, CSTA, CSTB, CTNND2, CTSE, CTSK, CTTNBP2NL, CTXND1, CUL7, CUX2, CXCL1, CXCL13, CXCL2, CXCL3, CXXC4, CYBRD1, CYGB, CYP26B1, CYP27B1, CYP27C1, CYP2W1, CYP39A1, CYP4F11, CYP4F8, CYP4Z1, CYRIB, CYTH3, CYTL1, DAB1, DACH1, DACT1, DACT2, DACT3, DAPK2, DCAF12, DCAF13, DCK, DCLRE1B, DCT, DDC, DDIT4, DDIT4L, DDR2, DDX39A, DEFB1, DEGS1, DEPDC1, DERL1, DERL3, DESI2, DGKH, DHCR24, DHRS7, DHX35, DIO1, DIO2, DIO3, DIPK1C, DIPK2A, DISP1, DKK3, DKKL1, DLG4, DLGAP5, DLL3, DLL4, DLX1, DLX2, DLX3, DLX4, DLX5, DLX6, DMBT1, DMP1, DMRTA1, DMRTC1, DNAAF3, DNAH10, DNAH11, DNAH14, DNAH2, DNAH5, DNAI1, DNAJC22, DNASE1, DNASE1L2, DNASE2B, DNER, DNM1, DNMT1, DOK5, DONSON, DPH2, DPP4, DPY19L4, DPYS, DPYSL3, DQX1, DRAM1, DRC9, DRP2, DSC3, DSE, DSG1, DSG3, DSTYK, DTL, DTYMK, DUSP7, DYNC1I1, DYNLT2B, DYRK2, DYSF, DZIP1, E2F1, E2F5, E2F7, ECM1, ECRG4, ECT2, EDARADD, EDIL3, EDN2, EDN3, EDNRA, EDNRB, EEF1AKMT3, EFHD1, EFNA2, EFNA3, EFNB1, EFNB3, EFR3B, EFS, EGF, EGFL6, EGLN3, EHD3, EHF, EIF4EBP1, ELAPOR1, ELF4, ELF5, ELFN1, ELL2, ELOVL5, ELOVL6, EMID1, EMILIN1, EMILIN3, EMP3, EN1, EN2, ENAH, ENC1, ENHO, ENO2, ENOX1, ENPEP, ENPP1, ENPP2, ENPP4, EPB41L4A, EPHA2, EPHA3, EPHA7, EPHB4, EPHX4, EPYC, ERBB4, ERCC6L, ERFE, ERICH3, ERN1, ERP27, ERVMER34-1, ERVV-1, ESCO2, ESM1, ESPL1, ESR2, ESYT3, ETNK1, ETNPPL, ETV1, ETV4, ETV5, EVI2A, EXO1, EXT1, EXTL1, EZH2, F12, F2R, F2RL2, FA2H, FAABTP, FABP4, FABP7, FADS1, FADS2, FAIM2, FAM124A, FAM135B, FAM153A, FAM162B, FAM163B, FAM171B, FAM187A, FAM221A, FAM227A, FAM3B, FAM3D, FAM47E, FAM89A, FAM91A1, FANCA, FANCD2, FANCI, FAP, FAR2, FAS, FASN, FAT1, FAT3, FAXC, FBN2, FBP1, FBXL2, FBXL7, FBXO39, FCAMR, FCER1G, FCGR3A, FCRL5, FDCSP, FEM1B, FER1L5, FERMT1, FES, FEZ1, FGD1, FGF10, FGF11, FGF12, FGF5, FGF7, FGFR1, FGFR3, FGFR4, FHAD1, FHOD1, FIBIN, FIRRM, FKBP10, FKBP14, FKBP5, FKBP7, FLRT2, FLT1, FLVCR1, FMNL3, FN1, FNDC1, FNDC10, FNDC5, FOLH1, FOLR1, FOSB, FOXA1, FOXC1, FOXC2, FOXD4, FOXL1, FOXM1, FOXP2, FOXQ1, FOXS1, FREM2, FRMD1, FRMPD1, FRMPD4, FRS2, FRZB, FSCN1, FSD1, FSIP1, FST, FSTL1, FTCD, FUOM, FURIN, FUT2, FUT4, FUT6, FUT8, FXYD2, FXYD4, FXYD5, FXYD6, FYB2, FZD1, G0S2, GABRA5, GABRB3, GABRD, GABRP, GALNS, GALNT13, GALNT14, GALNT16, GALNT6, GALNT7, GAP43, GAREM2, GART, GAS1, GASK1B, GATA2, GATM, GCGR, GCLM, GCNT3, GDF15, GFAP, GFRA3, GGT1, GGT6, GINS1, GINS2, GINS3, GIPC2, GIPC3, GJA1, GJA3, GJA5, GJB1, GJC1, GLB1, GLDN, GLI2, GLI3, GLIPR1, GLRB, GLRX2, GLS, GLT8D2, GLYATL2, GMDS, GMFB, GNA14, GNAI1, GNAZ, GNB4, GNE, GNG4, GNPDA1, GNS, GOLM1, GP2, GPATCH2, GPC1, GPC2, GPC6, GPD1, GPM6B, GPNMB, GPR137B, GPR137C, GPR146, GPR15, GPR153, GPR158, GPR161, GPR173, GPR176, GPR4, GPR68, GPRASP1, GPRASP2, GPRIN1, GPSM1, GPX2, GPX7, GPX8, GRAMD1C, GRAMD4, GREB1, GREM1, GREM2, GRIA1, GRIA2, GRIK4, GRIN2C, GRIN2D, GRIP2, GRM7, GRM8, GSDMC, GSTCD, GSTM1, GTPBP10, GTPBP4, GTSE1, GUCY1A1, GUCY1A2, GUCY1B1, GUF1, H1-6, H2AC6, H2BC12, H2BC5, HAAO, HABP2, HACD2, HACD3, HAGHL, HAPLN1, HAS2, HAVCR2, HBA1, HBA2, HBB, HCAR2, HDAC9, HDGFL3, HEATR1, HECW1, HECW2, HEMK2, HENMT1, HEPACAM, HEPN1, HES2, HEY1, HEY2, HEYL, HHIPL1, HHIPL2, HIF3A, HILPDA, HIP1, HJURP, HMCN2, HMGA2, HMGB3, HMGCS1, HMGCS2, HMGN1, HMMR, HOMER3, HORMAD1, HOXA1, HOXA10, HOXA11, HOXA2, HOXA3, HOXA5, HOXB3, HOXB5, HOXB6, HOXB7, HOXC10, HOXC11, HOXC12, HOXC13, HOXC4, HOXC5, HOXC6, HOXC8, HOXC9, HOXD4, HOXD9, HP, HPSE2, HPX, HRH1, HRH2, HS3ST3B1, HS3ST4, HS3ST6, HS6ST2, HS6ST3, HSD11B2, HSD17B6, HSF2BP, HSH2D, HSPB2, HSPE1, HTN1, HTN3, HTR2A, HTR7, HTRA3, HYAL2, HYCC1, IBSP, ID1, ID3, ID4, IDI1, IFI30, IFITM1, IFITM2, IFITM3, IFT27, IGDCC4, IGF1, IGF2, IGF2BP1, IGFBP2, IGFBP3, IGFBP5, IGLL5, IGSF1, IGSF10, IGSF21, IGSF3, IGSF5, IGSF9, IL11, IL11RA, IL13RA1, IL13RA2, IL15RA, IL17RE, IL19, IMPG1, INA, INAVA, INHBB, INKA1, INPP4B, INPP5J, INTS7, IQANK1, IQGAP3, IRF4, IRX4, ISM1, ISX, ITGA1, ITGA10, ITGA11, ITGA2, ITGA5, ITGAL, ITGB1, ITGB3, ITGB5, ITGB6, ITGBL1, ITIH5, ITIH6, IYD, JAG1, JAZF1, JCHAIN, JPT1, JSRP1, KANK4, KBTBD11, KBTBD12, KBTBD6, KCNA3, KCNAB3, KCNB1, KCNC2, KCND1, KCNE3, KCNE4, KCNF1, KCNG1, KCNH2, KCNIP2, KCNIP4, KCNJ15, KCNJ16, KCNJ2, KCNJ8, KCNK2, KCNN4, KCNQ3, KCNS3, KCTD1, KCTD15, KDM5B, KIAA0930, KIAA1549L, KIAA1755, KIF11, KIF14, KIF15, KIF18A, KIF18B, KIF20A, KIF20B, KIF22, KIF23, KIF24, KIF26B, KIF2C, KIF3A, KIF3C, KIF4A, KIF5C, KIF7, KIFAP3, KIFC1, KIRREL1, KIRREL2, KLF15, KLF2, KLF7, KLHL13, KLHL38, KLK1, KLK11, KLK12, KLK3, KNL1, KNTC1, KPNA2, KPNA3, KREMEN1, KREMEN2, KRT1, KRT15, KRT16, KRT6B, KRT6C, KRT75, KRT81, KRT9, KRTAP5-2, KRTCAP3, KYNU, LAMC1, LAMC2, LAMP5, LANCL3, LAPTM4B, LAPTM5, LAX1, LAYN, LBP, LBR, LBX2, LCN2, LCT, LCTL, LDHD, LEF1, LEFTY1, LEFTY2, LEMD1, LGALS1, LGALS12, LGALS8, LGI2, LGI3, LGR5, LGR6, LHFPL1, LIFR, LIN28A, LINGO1, LINGO2, LIPE, LMNB1, LMNB2, LMOD3, LMTK1, LMX1B, LNPK, LOC112694756, LOC122539214, LOC728392, LONRF2, LONRF3, LOX, LOXL1, LOXL2, LOXL3, LPAR3, LPCAT1, LPGAT1, LPO, LRCH3, LRFN5, LRG1, LRP12, LRP1B, LRP2, LRP4, LRP8, LRRC15, LRRC17, LRRC26, LRRC55, LRRC69, LRRCC1, LRRTM1, LRTM2, LTB4R, LTBP1, LTBP2, LTF, LUM, LY6D, LY6E, LY6K, LY9, LYPD1, LYRM7, LYZ, LZTS1, LZTS3, MAB21L1, MAD2L1, MAGEA10, MAGEA12, MAGEA2, MAGEA3, MAGEA6, MAGED2, MAGED4, MAGIX, MAMSTR, MAN1A1, MAOA, MAOB, MAP1B, MAP3K12, MAP4K4, MAP7D2, MAPK10, MAPK4, MARCKSL1, MARVELD1, MAST2, MATN3, MBNL3, MBOAT1, MBOAT2, MCF2, MCM10, MCM2, MCM3, MCM4, MCM6, MDFI, MDGA1, MDM2, MDM4, ME2, MEAK7, MED14, MEGF10, MEI1, MEIS2, MEIS3, MELK, METTL8, MEX3A, MEX3B, MFAP2, MFAP3L, MFGE8, MFRP, MFSD2A, MFSD6L, MICAL2, MICAL3, MIF, MILR1, MINAR1, MINDY4, MIS18A, MISP, MKI67, MKNK2, MKRN2OS, MLC1, MLIP, MLPH, MLXIPL, MME, MMP1, MMP10, MMP11, MMP13, MMP14, MMP16, MMP2, MMP7, MMP9, MOB1A, MOCOS, MOG, MORC3, MPO, MPP3, MPPED1, MPV17L, MRC2, MROH6, MRPL13, MRPL14, MRPL15, MRPL19, MRPS6, MS4A15, MSH5, MSI1, MSLN, MST1R, MSX2, MT1M, MT3, MTARC1, MTBP, MTCL1, MTDH, MTERF3, MTF2, MTFR1, MTHFD1L, MTHFD2, MTMR11, MUC15, MUC16, MUC19, MUC4, MUC6, MUC7, MUCL1, MXRA5, MXRA8, MYB, MYBL1, MYBL2, MYH11, MYH7, MYL12A, MYL3, MYO10, MYO1B, MYO1D, MYOM2, MYOZ1, MYRFL, MYRIP, MYZAP, MZB1, NAB2, NACC1, NAGS, NALF1, NANOS1, NAP1L3, NAV1, NBPF4, NCAN, NCAPG, NCAPH, NCCRP1, NCS1, NDC1, NDC80, NDE1, NDN, NDNF, NDP, NDRG1, NDRG2, NDST3, NDUFC2-KCTD14, NECTIN1, NEDD4, NEIL3, NEK10, NEK2, NEMP1, NES, NETO1, NETO2, NEURL3, NFATC4, NFYA, NGEF, NHSL1, NIBAN1, NID1, NINL, NKAIN3, NKAIN4, NKAPL, NKD1, NKPD1, NKTR, NKX2-5, NKX3-2, NKX6-1, NLGN2, NLGN4X, NLN, NMNAT3, NNMT, NOL6, NOS1, NOSTRIN, NOTCH3, NOTCH4, NOTUM, NOXO1, NPHS1, NPNT, NPR2, NPY4R, NPY4R2, NR3C2, NR4A2, NR5A1, NRARP, NRIP3, NRP2, NRXN3, NTRK2, NTSR1, NUAK1, NUCB2, NUDCD1, NUDT1, NUDT4B, NUF2, NUGGC, NUP107, NUP155, NUP210L, NUP93, NUSAP1, NUTF2, NXF3, NXPE1, NXPE2, NXPE4, NXPH4, OAF, OBP2B, ODAD1, ODAM, ODF2, OGDHL, OIP5, OLFM2, OLFML2A, OLFML2B, OLFML3, OMD, ONECUT2, OPLAH, OPRK1, ORC1, ORC6, OSBPL6, OSCAR, P2RY1, P2RY2, P3H1, P4HA1, PABPC4L, PACC1, PACRGL, PACS1, PADI3, PAFAH1B3, PAIP2B, PAK1IP1, PAK3, PALLD, PALM3, PAMR1, PANK1, PAPPA, PAPPA2, PAPSS2, PAQR6, PAQR7, PARD6G, PARPBP, PAX7, PAX9, PAXBP1, PBK, PC, PCDH12, PCDH18, PCDH7, PCDHA11, PCDHA5, PCDHA6, PCDHB2, PCDHB6, PCDHGB2, PCDHGB6, PCK1, PCNA, PCNT, PCOLCE, PCP2, PCP4, PCSK2, PDCD4, PDE11A, PDE3B, PDE7A, PDE8B, PDGFRA, PDGFRB, PDIA5, PDK4, PDPN, PDZK1IP1, PEAK1, PEBP4, PEG3, PENK, PER3, PFDN4, PFKFB2, PFKFB4, PGAP1, PGAP4, PGBD5, PGC, PGCKA1, PGF, PGM2, PGM2L1, PGR, PHEX, PHF19, PHF20L1, PHLDA1, PHTF2, PHYHIPL, PI16, PIANP, PIERCE2, PIEZO2, PIGR, PIGU, PIK3AP1, PIK3C2G, PIM2, PIMREG, PIP, PITPNM3, PITX1, PKD2, PKDCC, PKHD1, PKHD1L1, PKIB, PKMYT1, PKP1, PKP2, PLA2R1, PLAG1, PLAU, PLCB4, PLCH1, PLCXD2, PLEKHA8, PLEKHB1, PLEKHB2, PLEKHD1, PLEKHF2, PLEKHG1, PLEKHG2, PLEKHH1, PLIN1, PLIN4, PLIN5, PLK1, PLK4, PLK5, PLLP, PLOD2, PLOD3, PLP2, PLS3, PLSCR3, PLXDC1, PLXDC2, PLXNA2, PLXND1, PMAIP1, PMEPA1, PMP2, PNLIPRP3, PNMA1, PNMA2, PNMA3, PNMT, PNO1, PNPLA2, PNPLA7, POC1A, PODNL1, POGLUT1, POGLUT2, POLE2, POLH, POLI, POLQ, POLR1A, POP1, POSTN, POTEE, POTEF, POU2AF1, POU5F1B, PPARGC1A, PPARGC1B, PPEF1, PPFIA2, PPFIA3, PPFIA4, PPM1L, PPP1R14C, PPP1R1B, PPP1R36, PPP2R2C, PRAF2, PRAME, PRB1, PRB2, PRB3, PRB4, PRC1, PRELID3A, PRH1, PRH2, PRKACB, PRKDC, PRKX, PRLR, PRND, PROCR, PRODH, PRPH, PRR11, PRR14L, PRR16, PRR27, PRR4, PRRG3, PRRX1, PRRX2, PRSS27, PRSS33, PRSS35, PRUNE2, PSD, PSD3, PSMD1, PSORS1C1, PSORS1C2, PSPH, PSRC1, PTCH2, PTGDS, PTGER3, PTGES3L-AARSD1, PTGFR, PTGIR, PTH1R, PTP4A3, PTPN12, PTPN13, PTPN22, PTPRCAP, PTPRD, PTPRH, PTPRN, PTPRR, PTPRZ1, PTTG1, PTX3, PUF60, PUS7, PWP2, PXDN, PXYLP1, PYCR3, QSOX1, R3HDM1, RAB12, RAB17, RAB23, RAB26, RAB31, RAB34, RAB36, RAB3B, RAB3IP, RAB7B, RABIF, RACGAP1, RAD21, RAD51, RAD51AP1, RAD54L, RADIL, RAET1L, RALA, RAP1GAP, RAP2A, RAPGEF4, RARG, RASAL1, RASAL2, RASD2, RASGRF1, RASL10A, RASL11B, RASSF5, RBL1, RBM12B, RBM20, RBMS2, RBP2, RBP4, RBPJ, RCAN1, RCN2, RCN3, RCOR2, RECK, RECQL4, REEP2, REEP6, REPS2, RFLNB, RFTN2, RFX8, RGCC, RGN, RGR, RGS20, RGS3, RGS4, RHBDD3, RHBDL2, RHCG, RHOBTB1, RHOC, RHPN1, RIBC2, RIGI, RIPOR2, RIPPLY3, RMDN1, RMI2, RNASE13, RNASE2, RNASE8, RND1, RND3, RNF128, RNF144B, RNF150, RNF183, ROM1, RORB, RORC, RPGRIP1, RPGRIP1L, RPL3L, RPP25, RPP40, RRAGD, RRM2, RRM2B, RRP1, RRS1, RSAD2, RSPO3, RSPO4, RTKN2, RTL5, RUFY4, RUMY1, RUMY2, RUMY3, RUMY4, RUNDC3A, RUNX1, RUVBL1, RYBP, S100A10, S100A3, S100A4, S100A7, S100B, S100P, S1PR3, S1PR5, SAA1, SAA2, SACK1A, SACK1D, SALL3, SALL4, SAMD1, SAMD11, SAMD13, SANBR, SAPCD1, SAPCD2, SARDH, SATB1, SATB2, SBSN, SCARF2, SCCPDH, SCFD2, SCG2, SCG5, SCGB1D2, SCGB2A2, SCGB3A1, SCGB3A2, SCHIP1, SCML2, SCN2A, SCN2B, SCN3A, SCN4B, SCN7A, SCRG1, SCUBE3, SDC1, SDC2, SDK2, SEC11C, SEC23A, SEC24D, SELENOI, SELENOV, SEMA3E, SEMA5A, SEMA5B, SEMA6A, SEMA7A, SEPTIN3, SEPTIN4, SEPTIN5, SERHL2, SERPINA1, SERPINA5, SERPINB1, SERPINB5, SERPINB7, SERPINE2, SERPINF1, SERPINH1, SESN3, SETDB1, SEZ6L, SFXN5, SGCA, SGCB, SGO1, SGO2, SH2D4A, SH3BGRL2, SH3BP5, SH3GL3, SH3PXD2B, SH3RF2, SHANK1, SHC1, SHC4, SHCBP1, SHISA5, SHMT1, SHOX, SHOX2, SIGLEC15, SIM2, SIPA1L2, SIX3, SIX6, SKA3, SKAP1, SKAP2, SLC10A4, SLC12A1, SLC12A2, SLC13A2, SLC13A5, SLC15A1, SLC15A2, SLC16A1, SLC16A14, SLC19A1, SLC19A3, SLC1A2, SLC1A4, SLC20A1, SLC20A2, SLC22A3, SLC23A3, SLC25A13, SLC25A15, SLC25A24, SLC25A32, SLC25A34, SLC25A48, SLC26A3, SLC26A6, SLC26A9, SLC27A3, SLC27A6, SLC29A1, SLC2A1, SLC30A2, SLC31A2, SLC35B4, SLC35E3, SLC35F1, SLC35F2, SLC38A1, SLC38A3, SLC39A10, SLC39A8, SLC41A1, SLC43A3, SLC44A1, SLC44A2, SLC44A5, SLC45A3, SLC4A7, SLC52A1, SLC5A11, SLC5A4, SLC5A5, SLC5A6, SLC5A7, SLC60A1, SLC6A1, SLC6A11, SLC6A17, SLC6A7, SLC71A2, SLC7A10, SLC7A11, SLC7A8, SLC9A1, SLC9A4, SLC9A5, SLC9B1, SLC9B2, SLCO1A2, SLCO2A1, SLCO4C1, SLFN13, SLFNL1, SLITRK5, SLITRK6, SLPI, SLURP1, SLX4IP, SLX9, SMAD6, SMAGP, SMARCD3, SMC1B, SMC2, SMC4, SMCO4, SMIM24, SMIM5, SMO, SMOX, SMPD3, SMR3A, SMR3B, SMTN, SNAI2, SNORC, SNRPD1, SNRPE, SNX10, SOCS3, SOCS4, SOD3, SOHLH2, SORCS1, SORL1, SOX11, SOX12, SOX6, SP6, SPAG5, SPARC, SPATA17, SPATA31H1, SPDYC, SPEG, SPINDOC, SPINK8, SPIRE2, SPOCD1, SPOCK1, SPON2, SPP1, SPRED1, SPRY4, SQLE, SRC, SRCIN1, SRD5A1, SRD5A2, SRD5A3, SRGAP2, SRGAP2B, SRGAP2C, SRPX2, SRSF12, SSC4D, ST6GAL2, STAC2, STATH, STC2, STEAP1, STIL, STING1, STK3, STK32B, STK33, STK38L, STK39, STMN1, STMN3, STOM, STON1, STOX2, STRA6, STRIP2, STX11, STX2, STXBP6, SUGCT, SULF1, SULT1B1, SULT1C3, SULT1E1, SUSD2, SUSD5, SV2A, SV2B, SV2C, SYBU, SYCP2, SYN1, SYNM, SYNPO2L, SYT11, SYT16, SYT7, SYTL2, SYTL3, TAC1, TACC2, TACC3, TAF1A, TAF2, TAFA2, TAFA3, TAT, TBCB, TBX1, TBX18, TBX2, TBX4, TCEANC2, TCF19, TCIM, TCN1, TDO2, TDRD1, TEAD2, TECPR1, TEDC2, TENT5A, TENT5C, TESC, TFCP2L1, TFF3, TFPI2, TFR2, TFRC, TGFBI, TGFBR1, TGFBR3L, TGM2, TGS1, TH, THAP2, THBS2, THRSP, THY1, TIAM1, TICRR, TIMELESS, TIMM8A, TIMP1, TIMP2, TIMP3, TINCR, TIPE1, TIPRL, TKTL1, TLCD2, TLCD3A, TLCD3B, TLX2, TM6SF2, TM7SF2, TMC1, TMC7, TMED3, TMEM119, TMEM125, TMEM130, TMEM132B, TMEM132C, TMEM132D, TMEM132E, TMEM145, TMEM158, TMEM163, TMEM165, TMEM204, TMEM210, TMEM213, TMEM221, TMEM231, TMEM237, TMEM238L, TMEM26, TMEM272, TMEM40, TMEM43, TMEM52, TMEM59L, TMEM61, TMEM63C, TMEM67, TMEM72, TMEM79, TMEM81, TMEM86A, TMEM88, TMEM97, TMPRSS2, TMSB10, TMSB15B, TMSB15C, TNC, TNFAIP6, TNFRSF11A, TNFRSF13B, TNFRSF13C, TNFRSF17, TNFRSF19, TNFSF11, TNFSF13, TNFSF4, TNNT1, TNXB, TOMM40L, TONSL, TOP2A, TP53, TP53I11, TPBGL, TPD52L1, TPST1, TPX2, TRABD2B, TRAIP, TRARG1, TREX2, TRIM36, TRIM37, TRIM46, TRIM59, TRIM6, TRIM9, TRIP13, TRIQK, TRO, TROAP, TRPC6, TRPS1, TRPV2, TRPV6, TSPAN11, TSPAN12, TSPAN18, TTC6, TTK, TTL, TTLL4, TTYH1, TTYH2, TUBA1C, TUBB, TUBB3, TULP1, TUNAR, TUSC3, TUT7, TVP23C-CDRT4, TWSG1, TYMS, UBA6, UBE2C, UBE2S, UBE2T, UBE2V2, UBFD1, UCN, UCN2, UGDH, UGT2B10, UGT2B11, UGT2B15, UGT2B28, UGT3A2, UHMK1, UHRF1, ULBP1, ULBP2, ULBP3, UNC5A, UNC5B, URB1, URB2, USP14, USP44, USP49, USP5, UTP23, UTP25, UXS1, VAV3, VAX1, VAX2, VCAN, VDR, VPS13B, VSIG10L, VSTM2L, VTCN1, VWA2, VWA5B1, VWDE, VXN, WDFY2, WDHD1, WDR12, WDR3, WDR35, WDR4, WDR62, WDR72, WFDC1, WFDC2, WFDC3, WFDC6, WFIKKN2, WIF1, WNK4, WNT2B, WNT5A, WNT7B, WNT9B, WSCD2, WWC1, XG, XK, XKR4, XPNPEP3, XPO1, XPO5, XPR1, XRCC2, XXYLT1, YEATS2, YEATS4, YWHAZ, ZAR1, ZBED4, ZBP1, ZBTB35, ZBTB37, ZBTB41, ZBTB7C, ZC3H11A, ZDHHC11B, ZDHHC15, ZDHHC2, ZDHHC20, ZFC3H1, ZFHX4, ZFP36, ZFP36L1, ZFP37, ZFP57, ZFP64, ZFP69, ZFP69B, ZFTA, ZG16B, ZIC1, ZIC4, ZKSCAN7, ZMAT3, ZNF146, ZNF154, ZNF208, ZNF229, ZNF239, ZNF250, ZNF254, ZNF280C, ZNF281, ZNF286A, ZNF365, ZNF385A, ZNF41, ZNF43, ZNF431, ZNF469, ZNF486, ZNF492, ZNF541, ZNF544, ZNF556, ZNF613, ZNF621, ZNF623, ZNF626, ZNF649, ZNF66, ZNF665, ZNF670, ZNF675, ZNF681, ZNF682, ZNF695, ZNF724, ZNF726, ZNF730, ZNF737, ZNF74, ZNF750, ZNF831, ZNF84, ZNF85, ZNF850, ZNF883, ZNF98, ZSCAN20, ZWILCH, ZYG11A
